Source: Rummagene, which extracts columns of genes from supplementary tables. Genes are given as human symbols even where the study used another organism, and not in the table's order.

Genes (5): CCR7 IL1B IL7R IRF1 ITGB2
Column: v1.xml-Table_1-Gene

Paper: PMC13575746
